Paper: PMC10689956 (part 1 of 2)
Gene lists read by software from the paper's tables and supplementary files (Rummagene). Names were converted to human gene symbols, whatever the organism studied; row order is not kept.

Column: mmc17.xlsx-Sheet1-GENE_NAME
Genes (47): ADAM12 AEBP1 ANGPTL2 ANTXR1 AXL BNC2 CALD1 CDH2 CMTM3 CNRIP1 COL10A1 COL1A1 COL1A2 COL3A1 COL5A1 COL5A2 COL6A1 COL6A2 COL6A3 DACT1 EMP3 FAP FBN1 FN1 FSTL1 GPC6 HTRA1 INHBA ITGA11 LOXL2 LRRC15 MMP2 MSRB3 NAP1L3 NID2 OLFML2B PCOLCE2 PDGFRB PMP22 POSTN SPARC SPOCK1 SULF1 SYT11 THBS2 VCAN ZEB2

Column: mmc12.xlsx-Sheet1-Symbol
Genes (1008): A4GALT ABCA13 ABCG2 ABHD17A ABHD18 ABHD2 ACAD10 ACBD6 ACO1 ACSF3 ACSL4 ACTB ACTG1 ACTR3 ADAM17 ADCK2 ADCY3 ADCY6 ADD1 ADRB1 ADSL AGAP5 AGGF1 AGPAT3 AGPAT4 AGR2 AGTRAP AHNAK2 AHR AIFM1 AK6 AKAP11 AKIP1 AKR1B1 ALDH1A1 ALG9 AMBRA1 AMN1 AMOTL1 ANGPT1 ANKMY2 ANKRD1 ANKRD10 ANKRD29 ANKRD36C ANKRD46 ANKRD52 ANP32E ANXA2 AOPEP AP1AR AP1B1 AP2A1 AP2B1 AP3B1 AP4S1 APH1A APOO ARFIP2 ARGLU1 ARHGAP5 ARHGEF17 ARHGEF35 ARHGEF5 ARID3A ARL14 ARMC7 ARPC4 ARPIN ARSK ASAP1 ASB3 ASF1A ASNSD1 ASPHD1 ASPNAT ATP11A ATP1B3 ATP2B1 ATP2C1 ATP5F1B ATP5F1E ATP6V1A ATP6V1E1 ATP6V1F ATP7A ATRAID AUP1 AZIN1 B3GALT1 B3GALT5 B3GALT6 B4GALT7 BABAM1 BAG1 BANF1 BAP1 BCKDHB BCL2 BCL6 BCR BEND3 BFAR BICDL1 BLCAP BMP3 BMP6 BMS1 BNC2 BNIP2 BOK BORA BORCS8 BRD1 BRD8 BRICD5 BRINP3 BROX BTF3L4 BTN3A1 BTN3A2 BUD31 C17orf100 C18orf21 C19orf12 C1orf226 C2CD2 C2orf68 C9orf78 CACNG7 CACNG8 CACYBP CALR CAPRIN2 CAST CCDC24 CCDC50 CCDC68 CCDC71 CCDC92 CCDC9B CCNT2 CCSER2 CCT3 CCT6A CD164 CDC20B CDC27 CDC42BPB CDC73 CDCA7L CDH12 CDHR3 CDK16 CDK6 CDKL3 CDKN1B CEBPZ CEP112 CEP170B CEP250 CEP89 CFH CHCHD10 CHCHD4 CHD8 CHID1 CHPF2 CHURC1 CHURC1-FNTB CIC CINP CIRBP CITED2 CLASP2 CLDN1 CLDN7 CLDND1 CLEC2B CLMN CLTA CLTC CMTM4 CMTM8 CNN2 CNPPD1 CNTRL COCH COL10A1 COL13A1 COL4A6 COMMD5 COPS5 COX11 COX7A2L CPLANE2 CPOX CPSF6 CPT1A CPTP CROCC CRTC1 CRYBG3 CSNK1D CSNK1E CTBP1 CTBS CTNNA1 CTNNAL1 CTSH CTSZ CUL4B CXCL1 CYB5D1 CYB5R5 CYP2S1 DBF4 DCP2 DDB1 DDX3X DDX47 DELE1 DENND2A DENND5B DERL1 DFFB DGCR2 DHCR24 DHRS3 DHX15 DHX8 DIXDC1 DLG5 DNAAF9 DNAJC3 DOK1 DRC2 DRC8 DSG2 DUS1L DUSP6 DYM DYNLT3 DYRK2 EBNA1BP2 EBPL ECH1 EEIG2 EEPD1 EFCAB14 EGLN2 EID3 EIF2AK2 EIF2AK4 EIF2S2 EIF3A EIF4A1 EIF4G2 ELK1 ELMOD2 ELP5 EMC7 EMC9 ENC1 ENDOD1 EOGT EPN2 ERCC6 ERG28 ERGIC1 ERLEC1 ERLIN2 ERO1A ETS2 EXOC3 F12 FAH FAHD1 FAM114A1 FAM131A FAM131C FAM161B FAM184A FAM193B FAM199X FANCG FARP2 FAT3 FAT4 FBH1 FBXL19 FBXO10 FBXO45 FBXO9 FBXW11 FBXW7 FGD6 FHL2 FHOD3 FIBIN FILIP1L FKBP10 FKBP1B FKBP3 FLNA FMNL3 FMR1 FNDC11 FOXL2 FOXP2 FRYL FSAF1 FZD5 FZD6 GABARAPL1 GABBR2 GALE GALNT10 GAN GATD1 GCLM GCN1 GET3 GJA1 GJA3 GJB3 GJB6 GLE1 GLI3 GLI4 GMPPA GNB1 GOLGA6L9 GOLGA7B GPBP1 GPD1 GPI GPR157 GPRASP2 GPT GPX8 GRHL3 GRID2 GRIP2 GRK2 GRWD1 GSKIP GSPT1 GSR GTF3C4 GTPBP1 GUCY1A1 GUK1 H2AC7 H3C4 HACD2 HADH HCN4 HDAC6 HDAC7 HDHD2 HEATR5A HELZ2 HEXB HGF HIC2 HIKESHI HLCS HMGN1 HMGN5 HNRNPA1 HOXC4 HPCAL1 HS2ST1 HSP90AA1 HSPA12A HSPA4 HSPA6 HSPE1 HTT HYDIN ICA1 IDE IFITM2 IFTAP IGF2BP3 IKZF2 IL15RA IL4R ILRUN INHBA INIP INSIG1 INSIG2 INTS1 IPO7 IQGAP1 ITGAM ITGB1 ITGB5 ITGBL1 ITPKC ITPRIP ITSN1 JAK1 JARID2 JAZF1 JMY JRK JUND KCNE4 KCNG3 KCNJ3 KCNMA1 KCNV1 KCTD11 KCTD20 KDM3A KDM3B KDM5A KDM5B KDM6B KHDRBS3 KHNYN KIAA0753 KIF21A KIF5A KLC1 KLF7 KLHDC7A KLHL35 KLHL42 KLHL5 KLRC3 KLRC4-KLRK1 KPNA3 KRABD5 KRT18 KRT19 KSR2 KYAT1 LACC1 LAGE3 LAMC2 LAMC3 LATS2 LDB1 LHFPL2 LIME1 LMAN2L LMBRD2 LNP1 LPGAT1 LPIN1 LRBA LRFN1 LRP10 LRP1B LRRC1 LRRC42 LRRTM4 LUM LYNX1 LYRM2 LYRM4 LYSMD2 M6PR MACF1 MAF1 MAFG MAP2K4 MAP2K5 MAP3K2 MAP4K3 MAP7D1 MAPK11 MAPK7 MAPKBP1 MAT1A MBD4 MCOLN1 MCOLN3 MDH1 MED14 MED17 MED4 MEPCE MERTK MESD METTL25 METTL25B METTL9 MEX3D MGAT4B MIA2 MIA3 MIB1 MICAL1 MID1 MIDN MIER2 MIOS MKNK1 MKNK2 MKRN1 MLH1 MLLT11 MMP24OS MOCS2 MPC1 MPG MRPL15 MRPL34 MRPS18A MRRF MRS2 MSH5 MSL3B MSMO1 MSRB3 MSX2 MTA1 MTCH1 MTCL3 MTF1 MTG1 MTHFD2 MYL6B MYO1B MYO9A MYOF NAA40 NAA50 NACC2 NAGK NALCN NBPF19 NBPF26 NCDN NDOR1 NDST2 NDUFA3 NDUFA8 NDUFB7 NDUFC2-KCTD14 NDUFS3 NDUFV3 NECAB1 NEDD4 NEIL2 NES NFE2L1 NHLRC3 NIBAN1 NLGN1 NME1-NME2 NMI NNT NOL9 NOMO1 NOP9 NOS1AP NOVA2 NOX3 NPEPPS NPLOC4 NPRL2 NRBP2 NRP1 NRP2 NSL1 NSMCE4A NT5DC3 NTHL1 NTRK1 NTS NUCKS1 NUDT14 NUDT16 NUP42 OCLN OGFRL1 OGT OLAH ONECUT3 OPLAH ORC3 ORMDL3 OSBPL5 OTUB1 OTUD1 OTUD5 P4HA2 PABPN1 PACC1 PAG1 PANK3 PAOX PAPOLA PARP4 PARVA PATJ PAWR PBDC1 PCBP4 PCDHB3 PCNT PCSK1N PCSK7 PCYOX1L PCYT1A PDCL PDE3B PDE4A PDE8A PDGFA PDGFC PEX11G PFN2 PGAP6 PHLPP2 PHRF1 PIEZO1 PIGK PIGT PIK3CB PIK3CD PIM3 PITRM1 PKDCC PKIG PLAAT3 PLCB4 PLEC PLEKHA2 PLEKHA5 PLEKHB2 PLEKHO2 PLK2 PLS1 PLS3 PLSCR3 PM20D2 PMEPA1 PMP22 PNKP PNMA2 PNRC1 POF1B POGLUT1 POGLUT3 POGZ POLL POLR1C POLR2K POLR3B POPDC3 PPFIA1 PPIA PPM1B PPM1F PPP1CB PPP1R12C PPP1R14A PPP1R1C PPP1R3B PPP1R7 PPP2R1A PPP2R2A PPP3CB PPP6R1 PPP6R2 PRDM1 PRDX4 PRKAA1 PRKCA PRKX PRORP PROSER2 PRPF8 PRPS2 PRR14L PRR36 PRX PSKH1 PSMD12 PSPC1 PTMS PTPN20 PTPN4 PYM1 PYROXD2 R3HDM1 RAB11FIP3 RAB12 RAB30 RAB31 RAB3IP RAB40C RAB4A RAB5B RAC1 RAD50 RADX RALB RAPGEF2 RARS2 RASA2 RASEF RASSF3 RASSF9 RBBP9 RBM5 RCC2 RCCD1 RDH10 RDH11 RELCH REV3L RFFL RFLNA RFX7 RGS5 RHEB RHOD RILPL1 RMC1 RMND5B RNF14 RNF144B RNF157 RNF207 RNF40 RNF44 RPF1 RPL11 RPL18 RPL22 RPL4 RPL41 RPL5 RPS16 RPS27 RPS4X RPS6KA2 RPS6KB1 RPSA RSPH10B2 RTCB RTF1 RTTN SACK1H SAE1 SARNP SATB2 SBNO1 SC5D SCAMP2 SCAMP5 SCFD1 SCN8A SDC3 SEC24A SEC63 SECISBP2L SEMA4A SEMA4B SEMA4D SERPINB1 SF3A1 SF3B6 SFT2D1 SFT2D2 SGCB SGF29 SGPL1 SH3BP5L SHC1 SHFL SIN3B SIPA1L3 SLC10A3 SLC16A14 SLC16A3 SLC1A5 SLC25A21 SLC25A34 SLC2A4RG SLC30A4 SLC35C1 SLC35D1 SLC35H1 SLC36A1 SLC37A1 SLC37A3 SLC38A2 SLC38A7 SLC39A10 SLC39A13 SLC5A6 SLC66A1 SLC66A2 SLC9A7 SLF1 SLFN12 SLITRK1 SLITRK6 SMARCD1 SMIM30 SNRNP200 SNX14 SNX33 SOCS2 SOCS4 SOD1 SOWAHB SOX4 SOX6 SP140L SPA17 SPATA24 SPDL1 SPRN SPRY2 SPSB2 SPTAN1 SPTBN5 SRD5A1 SRSF5 SSR3 STAMBPL1 STARD4 STARD7 STAT1 STAT5B STK11 STK17B STK24 STK38L STK4 STRAP STRIP1 STS STX2 STXBP3 SUMO2 SURF1 SUZ12 SYN2 SYT17 TAF15 TANGO2 TAPBP TAPBPL TAX1BP3 TBC1D22A TBC1D23 TCF7L2 TCP1 TCP10L TDP2 TET3 TF TFRC TGFBR1 TGFBRAP1 TGM3 THADA TIGAR TLR6 TMED8 TMEM117 TMEM126B TMEM183A TMEM263 TMEM54 TMEM62 TMEM64 TMEM87A TMX2 TNFRSF10B TNIK TNIP1 TNRC6C TOM1L1 TOMM20 TOPBP1 TP53I11 TP63 TPCN2 TRABD TRAF3 TRAM2 TRAPPC10 TRAPPC4 TRAPPC9 TRERF1 TRIAP1 TRIM44 TRIM56 TRIM6 TRIM7 TRIO TRMT61B TRPT1 TRRAP TSC22D1 TSLIG3C TSLP TSPAN1 TSPYL5 TSR3 TTI2 TTLL3 TUB TUG1 TUSC2 TWSG1 TXNDC12 TXNRD1 UACA UBA52 UBAC1 UBAC2 UBE2D2 UBE2M UBE2O UBE3C UBP1 UBXN4 UCHL1 UPRT UQCC5 UQCRQ UROD USP22 USP35 USP54 USP8 VAMP3 VASH1 VASP VCF2 VCL VCP VCPIP1 VEGFC VGLL4 VMA22 VPS37D VSIR VTI1B VWDE WAC WARS1 WBP1L WDFY3 WDR44 WDR55 WNT7B WTAP WWP1 XAB2 XKR8 XPO5 YDJC YIPF3 YIPF4 YJU2B YPEL3 YWHAB ZBED11 ZBTB7B ZC2HC1A ZC3H7B ZC3HAV1 ZCCHC14 ZDHHC11 ZDHHC8 ZFP36L1 ZFP41 ZFX ZGPAT ZMAT2 ZMAT3 ZMAT5 ZMYM4 ZNF106 ZNF114 ZNF211 ZNF276 ZNF284 ZNF33B ZNF346 ZNF347 ZNF417 ZNF419 ZNF468 ZNF483 ZNF608 ZNF654 ZNF711 ZNF813 ZNHIT3 ZNRF1 ZP3 ZRSR2 ZSWIM4

Column: mmc18.xlsx-Sheet1-Gene_name
Genes (17): ACTA2 CADM3 CASP8AP2 CDH1 CGN EMB GAPDH MARVELD3 MTDH NPAT OVOL1 PJA2 POSTN RUFY3 SLBP SNAI1 ZEB1

Column: mmc10.xlsx-Sheet1-Symbol
Genes (2077): A2M AADAC AAMDC AARS2 AASDH AASS ABAT ABCD3 ABCF2 ABHD11 ABHD13 ABHD14B ABHD16A ABHD3 ABHD6 ABHD8 ABI3BP ACAD9 ACADVL ACAP1 ACAT1 ACBD7 ACE2 ACER2 ACOT1 ACOT11 ACOT7 ACSL6 ACSS3 ACTA2 ACTR10 ACTR8 ACVR1 ADAM12 ADAMTS14 ADAMTS17 ADAMTS8 ADCY1 ADCY4 ADCY5 ADCYAP1R1 ADD3 ADGRA1 ADGRA3 ADGRE2 ADGRF1 ADGRF4 ADGRF5 ADGRG2 ADGRL1 ADGRV1 ADIRF ADISSP ADNP ADNP2 ADORA1 ADORA2A ADPRH ADPRM ADRA2A AFF2 AGAP6 AGFG2 AGPAT2 AGT AIDA AIPL1 AK1 AK4 AKAP5 AKR1B10 AKT1 ALDH1L1 ALG13 ALKAL2 ALKBH3 ALKBH7 ALKBH8 ALMS1 ALOX5AP ALPK1 ALPK2 ANAPC13 ANAPC2 ANGEL1 ANKFN1 ANKRD13B ANKRD13C ANKRD16 ANKRD30B ANKRD49 ANKRD9 ANKS1B ANKS3 ANO2 ANOS1 ANTXR2 ANXA4 ANXA6 AOC1 AP3S1 APBB1IP APC APCDD1L APOBEC3B APOBR APOD AQP1 AR ARF6 ARG2 ARHGAP20 ARHGAP30 ARHGAP36 ARHGAP8 ARHGAP9 ARHGEF15 ARL15 ARL2BP ARL4D ARL6IP5 ARMC2 ARPC2 ARPIN-AP3S2 ART5 ASB2 ASB4 ASCC2 ASPHD2 ATF7IP ATG16L2 ATOH8 ATOSA ATP10A ATP13A1 ATP13A2 ATP1B4 ATP2B2 ATP2B3 ATP5IF1 ATP5PB ATP6V0A2 ATP6V1C2 ATP6V1G2 ATP7B ATP8A2 ATRNL1 ATXN7L1 AVPI1 AZIN2 B2M B3GNT4 B3GNT6 B4GALNT2 BABAM2 BAD BAHCC1 BAMBI BARX2 BATF3 BBS10 BBS5 BCAN BCL11A BCL2L11 BCL2L12 BDH1 BDNF BDP1 BEAN1 BEST1 BEST2 BICDL2 BICRAL BID BIK BIN3 BLACAT1 BLOC1S4 BLOC1S5 BLVRB BMAL1 BMP8B BMPER BOC BORCS6 BRAT1 BRIP1 BSPRY BTAF1 BTBD1 BTBD7 BTG1 BTK C11orf24 C11orf71 C11orf96 C14orf132 C15orf61 C17orf75 C1GALT1 C1QTNF1 C1QTNF2 C1QTNF3 C1S C1orf115 C1orf116 C1orf122 C1orf162 C1orf21 C2 C21orf58 C2CD4C C2orf42 C2orf72 C2orf76 C3orf38 C5orf63 C6orf141 C8orf58 CA2 CA4 CAAP1 CABP1 CABYR CACNA1C CADM3 CALB1 CALCA CALCB CALCR CALHM3 CALHM5 CAMK2N1 CAMK2N2 CAMKV CAMTA2 CAND2 CAPN6 CAPN7 CAPN8 CARD16 CARD19 CARD8 CARHSP1 CARMIL1 CARMIL2 CARNS1 CARS1 CASP10 CASP7 CASP8AP2 CASS4 CASTOR2 CBR3 CC2D1A CCDC12 CCDC134 CCDC14 CCDC150 CCDC152 CCDC157 CCDC18 CCDC184 CCDC7 CCDC78 CCDC85A CCDC88C CCK CCL20 CCL24 CCL25 CCNA1 CCNB1IP1 CCNB2 CCNC CCNE2 CCNH CCNJ CCNO CCNY CD14 CD177 CD207 CD274 CD79A CDC42 CDC42EP2 CDC42EP4 CDH15 CDHR2 CDIPT CDK11A CDK15 CDK20 CDK5RAP2 CDK8 CDKAL1 CDKL2 CDKN2C CDKN2D CDR2L CDX2 CDYL2 CEACAM20 CEACAM5 CEBPA CENPH CENPS-CORT CEP19 CEP290 CEP76 CEP85L CES3 CES4A CFAP184 CFAP263 CFAP298 CFAP410 CFAP45 CFAP99 CFTR CGN CHAC1 CHAF1A CHD1L CHD3 CHD6 CHD9 CHEK2 CHIC1 CHMP3 CHN2 CHORDC1 CHRDL2 CHRM1 CHRM3 CHRNA1 CHRNA3 CHRNA5 CHRNB4 CHST11 CHST12 CHSY3 CIART CIITA CISH CIT CITED1 CKM CLC CLCF1 CLCN4 CLCN6 CLCNKB CLDN6 CLEC11A CLIC5 CLIC6 CLK2 CLN5 CNDP2 CNIH2 CNOT2 CNOT7 CNP CNRIP1 CNTN1 CNTN2 CNTNAP2 COA6 COA8 COBL COBLL1 COG3 COG4 COL11A2 COL4A2 COL8A1 COL9A3 COLEC12 COMMD7 COMMD8 COQ3 COQ8A CORO2B COX16 COX18 COX6B2 CPAMD8 CPEB3 CPLANE1 CPNE3 CPNE5 CRACD CRHR1 CRISPLD1 CRMP1 CRNKL1 CRYBG2 CRYM CSF1R CSNK1G3 CST1 CTDNEP1 CTNND1 CTSE CTSV CTTNBP2 CUL9 CUTC CWC25 CWH43 CXCL11 CXCR4 CYFIP2 CYP24A1 CYP27B1 CYP2B6 CYP2J2 CYP2R1 CYP4F11 CYP4X1 CYRIA DAAM2 DAB2IP DACT3 DAP3 DAPK1 DAPP1 DAW1 DAXX DAZAP2 DBF4B DCAF12 DCAF15 DCAF4L1 DCLK1 DCN DCTN3 DCUN1D3 DDB2 DDHD1 DDIT4L DDO DDR2 DDT DDX17 DDX18 DDX6 DDX60 DEFB124 DEPDC4 DES DGKI DHDDS DHFR DHRS1 DHX33 DIAPH2 DICER1 DIO1 DIO2 DISC1 DKK2 DLC1 DLX1 DLX5 DMAC2L DMBT1 DMBX1 DMKN DNAH10 DNAH11 DNAH14 DNAH17 DNAH2 DNAH6 DNAJB11 DNAJC1 DNAJC19 DNAJC22 DNAJC24 DNAJC25 DNAJC27 DNAJC5G DNAJC6 DNAJC7 DNMT3B DNPH1 DOCK8 DOCK9 DOK5 DOK7 DOLK DPEP1 DPF1 DPF2 DPH6 DPM1 DPYD DPYSL3 DPYSL4 DRAP1 DRC9 DSCC1 DTWD2 DTX3 DUOX2 DUSP23 DUSP28 DUSP4 DXO DYDC2 DYRK4 E2F2 E2F5 E2F7 EBAG9 EBF2 EBP ECE2 ECSCR EDA EDNRA EFR3B EGR2 EGR3 EHD2 EHF EIF2S1 EIF3D EIF3M EIF4E3 EIF4EBP3 ELAPOR1 ELL3 ELMO2 ELMOD1 ELN ELOVL3 ELOVL7 EMB EMILIN3 EMP3 EMX1 ENOX2 ENPP2 ENTPD1 ENTPD3 ENTREP1 EPB41L3 EPB41L4A EPC1 EPHA8 EPHX4 EPN1 EPN3 EPSTI1 ERC2 ERCC2 ERFE ERG ERICH5 ERN1 ERO1B ERVMER34-1 ERVV-2 ESAM ETFDH ETHE1 EVA1A EVPL EXD3 EXOC6B F13A1 F2RL1 F5 FA2H FABP4 FABP5 FAHD2A FAIM2 FAM107B FAM110A FAM131B FAM13C FAM149A FAM174A FAM220A FAM222A FAM227B FAM3B FAM9B FAN1 FANCF FAS FASTK FAT2 FBF1 FBLN2 FBLN5 FBN2 FBN3 FBP2 FBXL7 FBXO25 FBXO34 FBXO38 FBXO8 FBXW8 FCER2 FCRL3 FCRL5 FCRLA FDXACB1 FEM1B FER1L6 FERMT1 FGF1 FGF13 FGFR4 FHDC1 FHIP1A FHIP2B FHIT FHOD1 FIS1 FLAD1 FLI1 FLRT1 FLT3 FOCAD FOSB FOXB1 FOXE3 FOXI3 FOXN4 FOXO4 FPGT FRAS1 FRAT1 FRG2B FRG2C FRMPD3 FSD1L FTH1 FTL FUT9 FXN FXR1 FZD8 GABARAP GABRA2 GALK2 GALNT14 GALNT15 GALNT16 GALNT3 GALNT5 GALNT9 GATA3 GATA6 GBP1 GCDH GCFC2 GCNT1 GCOM1 GDAP1 GDF11 GDF6 GDF7 GEMIN8 GFAP GFI1 GFPT1 GFRA1 GFRA2 GFRA3 GGA3 GHR GID4 GIN1 GJA5 GJC2 GJC3 GK GLA GLB1L3 GLCCI1 GLCE GLDC GLIPR1L2 GLOD4 GLRX5 GLUL GMFG GMPR GNA15 GNG2 GNG4 GNGT2 GNL3 GNPAT GOLGA1 GOLM1 GOLT1B GOSR1 GPR107 GPR135 GPR137C GPR143 GPR153 GPR155 GPR156 GPR160 GPR19 GPR3 GPR37L1 GPR4 GPR87 GPRC5B GPSM2 GRAMD1B GRB14 GREB1 GRHPR GRIA4 GRIK4 GRIN1 GRIN2C GRM2 GRTP1 GSPT2 GSS GSTM3 GSTT2B GTF2E2 GTF2H2 GTF2IRD2 GTF3C1 GTPBP10 GZMM H1-3 H1-4 H1-5 H1-6 H2AC17 H3-3A H3C12 H4C9 HAGH HAND1 HAP1 HAS2 HAVCR1 HBA1 HBA2 HBS1L HCN3 HDAC2 HDAC5 HEMK1 HERC3 HERC5 HES7 HEXA HEY2 HHEX HIC1 HLA-DMA HLA-DPA1 HLA-DQB1 HLA-E HLA-F HLX HMCES HMSD HNF4A HOMER3 HOOK1 HOOK2 HOXC13 HOXD10 HPD HPS4 HR HRH2 HS3ST3B1 HS3ST5 HS6ST3 HSBP1 HSD11B2 HSD17B1 HSD17B6 HSD17B8 HSDL2 HSPA2 HSPA5 HTR3E HTR7 HUNK HVCN1 HYAL3 HYOU1 IARS2 IDH3A IDS IER5L IFI27 IFI44 IFI6 IFNAR2 IFT20 IFT80 IGDCC3 IGFBP7 IGLON5 IGSF1 IGSF9B IHH IL10RA IL12RB1 IL13RA2 IL17RE IL18R1 IL1A IL20RA IL23A IL2RG IL33R IL7R ILDR2 IMMP2L IMPA1 IMPA2 ING1 ING5 INHBE INKA2 INPP5B INPP5D INPP5E INPPL1 INSC INSRR INTS10 INTS8 IPO4 IQCJ-SCHIP1 IQGAP2 IQSEC1 IRAK3 IRF2BPL IRF7 IRF8 IRS4 IRX3 IRX4 ISCA1 ISG15 ISLR2 ISM1 ITGA11 ITGA8 ITGA9 ITGAD ITGAX ITGB1BP1 ITGB8 ITIH5 ITPKA JAM2 JHY JPH1 JRKL JUNB KANSL1L KASH5 KAT14 KAT7 KATNBL1 KBTBD12 KBTBD8 KCNAB1 KCND1 KCND3 KCNG1 KCNH4 KCNIP3 KCNJ10 KCNJ11 KCNJ12 KCNJ2 KCNJ5 KCNK1 KCNK13 KCNK2 KCNK5 KCNK9 KCNMB3 KCNMB4 KCNN3 KCNS3 KCTD12 KDM7A KHDC1 KIAA0930 KIAA1143 KIAA1210 KIF13B KIF17 KIF23 KIF24 KIF27 KIFBP KISS1 KIT KLC2 KLF13 KLF5 KLHDC8A KLHL17 KLHL27 KLHL9 KLK10 KLK4 KMT5C KPNA5 KPRP KRABD3 KRT16 KRT20 KRT23 KRT34 KRT4 KRT40 KRT86 KYNU LACTB2 LAD1 LAG3 LAMB4 LAMTOR5 LASP1 LAT2 LBX2 LCK LEF1 LEO1 LGALS12 LGI2 LGI4 LGR6 LGSN LHFPL6 LHX2 LHX9 LIG1 LIN28A LIN7A LMF2 LMO1 LMO2 LMO4 LMOD1 LOX LPAR5 LPCAT2 LPL LRAT LRCH2 LRG1 LRIG1 LRP4 LRRC2 LRRC32 LRRC40 LRRC45 LRRC55 LRRC7 LRRN3 LRRN4 LRTOMT LSM4 LSM6 LY96 LYL1 LYPD6B LZTFL1 MAB21L4 MAD2L2 MAFB MAGEA1 MAGEA11 MAGEA6 MAGEB17 MAMDC2 MANEAL MANSC1 MAOA MAP2K7 MAP3K21 MAP3K3 MAP6 MAP6D1 MAP7 MAPK6 MARCO MARF1 MARVELD3 MASP2 MAST4 MAT2A MAT2B MATK MBD5 MBNL3 MBOAT2 MBTPS2 MCC MCCC1 MCRS1 MCTP2 MED12 MED12L MED23 MED30 MED7 MEGF11 MEIG1 METAP2 METTL15 METTL6 MEX3C MFAP4 MFSD2A MGAT2 MGAT4A MGAT4C MGAT5 MGST2 MICA MICB MICOS13 MIER1 MIGA1 MIMS1 MIOX MIP MIPOL1 MITD1 MLKL MLLT3 MMD MMP19 MMP20 MMP28 MMUT MNS1 MNX1 MOB3B MOGAT3 MORC3 MOSPD2 MOXD1 MPP2 MPP7 MPPED1 MPST MPZ MPZL2 MREG MRPL3 MRPL38 MRPS18C MRPS28 MRPS31 MRPS33 MSC MSI1 MSLN MSX1 MT-ND6 MTA3 MTDH MTERF2 MTF2 MTFR1 MTLN MTPAP MTSS1 MUC12 MUC17 MUC5AC MUSK MVB12B MX1 MXD4 MYB MYBPC2 MYBPC3 MYC MYCL MYCN MYH14 MYH2 MYLK4 MYO3A MYO5B MYO7B MYO9B MYOM3 MYOZ3 MYZAP MZF1 NAALAD2 NAALADL1 NADK2 NAE1 NALF1 NAMPT NANOS1 NAT1 NAT10 NBEA NBPF12 NBPF15 NCAPH2 NCF2 NCKAP1L NDE1 NDUFAF5 NDUFB11 NDUFB3 NECAB2 NECAB3 NECAP1 NECAP2 NEFH NEK4 NELL2 NEO1 NEURL1B NFAT5 NFE2 NFE2L2 NFKBID NGF NGLY1 NHEJ1 NHP2 NICN1 NID2 NIPAL1 NKAIN2 NKD1 NKX2-3 NKX3-1 NLK NLRP1 NLRP11 NLRP3 NLRP5 NME2 NME3 NMU NMUR1 NMUR2 NNMT NOL4L NOL7 NOL8 NOS2 NOTUM NPAS4 NPFFR2 NPHP4 NPHS1 NPPB NPTX1 NPY1R NR1D1 NR1H4 NR3C2 NR4A1 NR5A1 NR6A1 NRAS NRG2 NRGN NRXN1 NSA2 NSG1 NSMAF NSUN6 NT5C NTF4 NTNG1 NTRK2 NUBP1 NUDT12 NUDT17 NUDT9 NUP62CL NUTM1 NWD2 NXF3 NXPH4 OAF OAS1 OFD1 OGFOD3 ONECUT1 ONECUT2 ORC5 OSBP OSBPL1A OSBPL6 OSGIN1 OSTC OTOGL OTOP2 OTUD7B OTULINL OVOL1 OVOL2 OXGR1 P2RY1 P2RY2 PACRGL PACS2 PADI1 PAGE1 PAK1IP1 PAK3 PAMR1 PARD6A PARP16 PARP3 PARP8 PASK PAX2 PAX6 PAX7 PAXBP1 PCBP1 PCDH12 PCDHB6 PCDHGB5 PCF11 PCGF2 PCLAF PCNX2 PCP4L1 PCSK5 PCSK9 PDCD10 PDE1B PDE1C PDE9A PDGFRA PDGFRL PDIK1L PDK3 PDK4 PDZD2 PECAM1 PES1 PEX2 PFKFB4 PGAM2 PGBD5 PGC PGM2 PGM5 PHAX PHF14 PHF23 PHF3 PHLDA1 PHLPP1 PHPT1 PI3 PIBF1 PID1 PIDD1 PIF1 PIGB PIGBOS1 PIGC PIGP PIGR PIH1D1 PIH1D2 PIK3C3 PIK3R5 PIKFYVE PIM2 PIN1 PINK1 PINLYP PIP4P1 PJA2 PKIB PKMYT1 PKN3 PKNOX2 PKP1 PKP2 PLA2G2D PLA2G4D PLAUR PLB1 PLCG1 PLCXD2 PLCXD3 PLEK2 PLEKHA6 PLEKHD1 PLEKHH3 PLGRKT PLP1 PLXDC1 PLXNA4 PLXNB2 PLXNC1 PMEL PNLIPRP3 POC1B POFUT3 POGLUT2 POLD1 POLD2 POLN POLR1F POLR3K POLRMT POM121L2 POMC POMZP3 POTEE POU3F1 POU3F2 POU3F3 PPA2 PPID PPM1K PPOX PPP1CA PPP1R14C PPP1R14D PPP1R16B PPP1R1A PPP1R3C PPP1R9A PPP2R2B PPP4R4 PRCC PRDM5 PRDM6 PRKAB2 PRKACB PRKAG1 PRKD1 PRLR PRMT2IP PRMT6 PROM1 PROX1 PRPSAP2 PRR15 PRR3 PRR5L PRRG2 PRRX1 PRSS3 PRSS36 PSG1 PSG11 PSG3 PSG5 PSG6 PSMB9 PSMC1 PSTPIP2 PTAFR PTCD2 PTCHD1 PTDSS1 PTER PTGER2 PTGER3 PTGES2 PTGFRN PTPN12 PTPN13 PTPN23 PTPN7 PTPRB PTPRD PTPRF PTPRR PTPRZ1 PTRH1 PUM3 PUS10 PWP1 PWWP2A PWWP3B PXMP4 PYGL PYROXD1 QPCTL QTGAL QTRT1 RAB10 RAB11FIP2 RAB18 RAB20 RAB26 RAB27A RAB29 RAB2A RAB33A RAB3B RAB3C RAB3IL1 RAB42 RAB5A RAB7A RABL2B RAD51C RAD9B RADIL RAET1G RALGAPA1 RALGPS2 RAMAC RAMP1 RAPGEF5 RASAL1 RASGEF1C RASGRF1 RASGRP4 RASL10B RASL11B RBBP4 RBFOX3 RBM20 RBM23 RBM27 RBM34 RBM41 RBM45 RBMXL1 RBP4 RC3H1 RCAN2 RCSD1 RDH14 RDH5 RDM1 REEP4 RELN REM1 REPS2 RESF1 RETREG3 RFNG RFPL2 RFX2 RFX3 RGMA RGS11 RGS9BP RHBDL2 RHEBL1 RHOA RIMBP3 RIMKLB RIMS4 RIOK1 RIOK2 RIPPLY2 RIPPLY3 RLF RMND1 RNASEH2C RNF139 RNF146 RNF152 RNF170 RNF180 RNF208 RNF215 RNF217 RNF26 RNFT1 RNFT2 RNH1 RNPEPL1 ROBO4 RORA RORB ROS1 RPL3L RPP40 RPS23 RPS9 RPTOR RRAGA RSL24D1 RSPO1 RSPO3 RSPRY1 RTEL1 RTN1 RTN3 RTN4RL2 RTRAF RUFY3 RUFY4 RUSF1 RUVBL1 RWDD4 RYR2 RYR3 S100A14 S100A2 S100A5 S1PR1 S1PR2 S1PR5 SAAL1 SAC3D1 SACK1B SACK1E SALL4 SAMD5 SAPCD2 SART1 SAT2 SATB1 SAYSD1 SBSN SCAF8 SCLY SCN1B SCN3A SCO2 SCOC SCRN3 SCYL1 SDAD1 SDC1 SDHAF1 SDR39U1 SEC11C SEC14L5 SEC22B SECISBP2 SELENOV SEMA3F SEMA5A SEMA6C SEMA6D SERF2 SERINC1 SERP1 SERPINA1 SERPINA3 SERPINB2 SERPINB7 SETBP1 SETD4 SEZ6 SF3A2 SFRP1 SFXN4 SGCA SGMS1 SGPP2 SH2D4B SH3BP5 SH3TC2 SHE SHISA7 SHISAL1 SHMT1 SHMT2 SHOC1 SHROOM3 SHROOM4 SIDT1 SIGLEC1 SIRT4 SIX2 SKI SLC13A5 SLC15A1 SLC15A4 SLC16A10 SLC16A12 SLC16A6 SLC16A7 SLC16A9 SLC17A9 SLC18B1 SLC1A2 SLC1A3 SLC1A4 SLC22A15 SLC22A5 SLC25A14 SLC25A15 SLC25A27 SLC25A36 SLC25A51 SLC26A6 SLC27A2 SLC30A2 SLC33A1 SLC34A3 SLC35D3 SLC37A2 SLC38A9 SLC39A3 SLC39A8 SLC41A1 SLC43A1 SLC43A3 SLC44A3 SLC44A5 SLC45A4 SLC47A1 SLC4A3 SLC4A8 SLC67A2 SLC68A1 SLC6A12 SLC6A2 SLC6A3 SLC6A4 SLC7A8 SLC8A2 SLC9B2 SLCO5A1 SLFN12L SLITRK3 SLPI SLX4IP SMAP1 SMARCA2 SMARCAL1 SMARCB1 SMIM10L2B SMIM19 SMIM24 SMIM26 SMIM29 SMIM7 SMOC1 SMPD3 SMTN SMTNL2 SMYD2 SMYD3 SNAI1 SNAI2 SNAI3 SNAP23 SNAP29 SNAP91 SNAPC4 SNCAIP SNRNP25 SNRPB2 SNTB1 SNUPN SNX15 SNX21 SNX22 SNX27 SNX29 SNX30 SOCS1 SORBS1 SORCS1 SOX13 SOX17 SPANXB1 SPATA33 SPC24 SPC25 SPECC1 SPEF1 SPHK2 SPIN1 SPMAP2L SPNS1 SPRED2 SPRED3 SPTLC3 SRCIN1 SRGN SRL SRPX SRPX2 SRRM3 SRSF2 SRSF8 SSNA1 SSTR1 ST18 ST3GAL4 ST3GAL6 ST6GALNAC3 ST7 ST8SIA1 STAB1 STAC2 STARD5 STEAP1 STIM1 STK17A STON2 STRA6 STRIP2 STUM STX6 STX7 STX8 STXBP6 STYK1 SUFU SULF1 SULT1C2 SUMF2 SUPT20H SUPT3H SUSD3 SUSD4 SVEP1 SVIL SWT1 SYF2 SYK SYNE2 SYNGAP1 SYNJ2BP-COX16 SYNPO2 SYNRG SYP SYT1 SYT12 SYT13 SYT3 SYT7 SYTL1 SYTL5 TAC1 TAC3 TACC2 TACR2 TACR3 TACSTD2 TADA1 TAF11 TAF2 TAGAP TAL1 TANC1 TAS1R1 TATDN1 TBC1D1 TBC1D15 TBC1D2 TBC1D24 TBC1D2B TBC1D4 TBCK TBX1 TBX2 TBX21 TBX4 TCAIM TCEA1 TCEAL1 TCEAL5 TCF19 TCF24 TCF7 TCHH TDRD7 TENT2 TENT5C TET2 TEX15 TFEB TFPI TG TGDS TGFA TGS1 THAP8 THBS2 THNSL1 THSD1 THUMPD1 THUMPD2 TIAM2 TIE1 TIGD6 TIMM9 TIMP3 TIPE3 TKFC TLCD1 TLCD4 TLL2 TLR2 TLR4 TM4SF4 TM6SF1 TMC5 TMCC2 TMCC3 TMED3 TMED7 TMEM106A TMEM107 TMEM125 TMEM130 TMEM151B TMEM161B TMEM218 TMEM221 TMEM223 TMEM243 TMEM255A TMEM260 TMEM266 TMEM35A TMEM35B TMEM38A TMEM39A TMEM39B TMEM41A TMEM51 TMEM52 TMEM52B TMEM61 TMEM65 TMEM74B TMF1 TMLHE TMTC1 TNFRSF13C TNFRSF8 TNFSF11 TNFSF9 TNK1 TNK2 TNNC1 TNPO3 TOMM40L TONSL TOP2B TOP3B TPO TPST1 TRABD2A TRABD2B TRAPPC11 TRAPPC13 TRAPPC14 TREX1 TRIB1 TRIM13 TRIM15 TRIM17 TRIM26 TRIM29 TRIM36 TRIM5 TRIM54 TRIM62 TRIML2 TRIP10 TRIP11 TRMT10C TRMT1L TRMT2A TRMT6 TRNAU1AP TRPC3 TRPC4 TRPM6 TSEN2 TSEN54 TSNARE1 TSPAN10 TSPAN7 TSPOAP1 TSTD2 TSTD3P TTBK2 TTC1 TTC22 TTC23 TTC9B TTLL5 TTN TTYH1 TUBB TUBE1 TUBG1 TUT1 TWF1 TXN TXNDC11 TXNL1 TYRO3 TYW3 TYW5 UBE2S UBE3D UBL7 UBLCP1 UBXN2B UCN2 UFL1 UGP2 UGT8 ULBP2 ULK3 UNC13A UPK1A UPK2 UQCRC1 URM1 USPL1 UST UTP14A UTP15 UTP25 UXT VAC14 VAMP1 VAMP4 VAMP5 VEGFD VENTX VEPH1 VGLL2 VIL1 VIRMA VNN1 VPS28 VPS33A VPS54 VSTM1 VWF WDR17 WDR26 WDR33 WDR35 WDR36 WDR43 WDR46 WDR47 WDR82 WDR83OS WLS WNT3A WNT6 WSCD1 WWP2 XG XIRP1 XKR9 XPNPEP1 YEATS4 YIF1A YJU2 YPEL4 YTHDC1 YTHDC2 ZAP70 ZBTB25 ZBTB3 ZBTB45 ZBTB8B ZBTB9 ZC2HC1C ZC3H11D ZC3H15 ZDHHC14 ZDHHC17 ZDHHC2 ZDHHC6 ZFAND4 ZFP1 ZFP28 ZFP37 ZFPM1 ZFR2 ZHX3 ZIC5 ZKSCAN1 ZMPSTE24 ZMYND15 ZNF10 ZNF133 ZNF182 ZNF219 ZNF235 ZNF251 ZNF274 ZNF286A ZNF292 ZNF32 ZNF326 ZNF33A ZNF345 ZNF350 ZNF354B ZNF385B ZNF404 ZNF407 ZNF431 ZNF449 ZNF45 ZNF460 ZNF470 ZNF484 ZNF490 ZNF521 ZNF527 ZNF536 ZNF564 ZNF579 ZNF580 ZNF584 ZNF585A ZNF587B ZNF607 ZNF615 ZNF619 ZNF622 ZNF627 ZNF630 ZNF649 ZNF665 ZNF682 ZNF691 ZNF695 ZNF706 ZNF717 ZNF726 ZNF76 ZNF775 ZNF79 ZNF790 ZNF84 ZNF846 ZNF878 ZNF880 ZNF891 ZNF92 ZP4 ZPR1 ZSCAN16 ZSCAN2 ZSCAN23 ZYG11A
